Gene lists read by software from the paper's tables and supplementary files (Rummagene). Names were converted to human gene symbols, whatever the organism studied; row order is not kept.

Genes (32): ABCC2, ACSM2A, ADH4, ANPEP, CAT, COX4I1, COX5A, COX5B, COX6B1, COX6C, COX7C, COXFA4, CYP27A1, CYP4F2, CYP51A1, EPHX1, FABP1, FKBP5, FTH1, FTL, GGH, GPX1, GSTA1, HBB, HMOX1, MT-CO2, RALB, SLC2A2, SOD2, SULT2A1, UGT2A3, UGT2B7
Column: pr5c00100_si_001.pdf-2-Gene_Name

Paper: PMC12322955
